Gene lists read by software from the paper's tables and supplementary files (Rummagene). Names were converted to human gene symbols, whatever the organism studied; row order is not kept.

Genes (5): MARCO COLEC12 OLR1 CCT4 SRA1
Column: peerj-04-2692-s002.xlsx-blast_query_sequences-SR_type
Caption: U-box, ubiquitin box. Human SR data taken from Canton, Neculai & Grinstein (2013) (See **File S1**)  Supplementary information on seqeunces identified  Click here for additional data file

Paper: PMC5119243
